Paper: PMC4935454
Source: Rummagene, which extracts columns of genes from supplementary tables. Genes are given as human symbols even where the study used another organism, and not in the table's order.

Column: ijmm-38-02-0399.nxml--Gene
Caption: QuikChange™ site-directed mutagenesis kit (Stratagene, Palo Alto, CA, USA) using the primers listed in **Table I**  Primers used for PCR or site-directed mutagenesis PCR or RT-PCRBel1K218RK218AR219AR221AKPNA1KPNA2KPNA3KPNA4KPNA5KPNA6KPNA7KPNB1
Genes (8): KPNA1, KPNA2, KPNA3, KPNA4, KPNA5, KPNA6, KPNA7, KPNB1
